Gene lists read by software from the paper's tables and supplementary files (Rummagene). Names were converted to human gene symbols, whatever the organism studied; row order is not kept.

Genes (961): GCSH, N4BP2L2, COX7C, SC5D, GDI1, TPX2, POLR2L, IGFBP2, COA1, SUMO3, ZNHIT3, MED10, SHMT2, MICOS13, MXD4, EEF1D, HRAS, MRPS34, AKIRIN1, RSL1D1, COPZ1, CCNB1IP1, GLO1, PGAM1, PAXX, PDIA6, PGLS, HAT1, MRPL54, SOX3, DPYSL5, TUBB2A, SSU72, CDK6, SRP19, CD81, PPM1G, MRPL55, RPS2, SCOC, NAA38, MRFAP1, TSR3, ARPC5, CSTB, DDX24, MAP2K2, LSM2, CCND2, MACROH2A1, STRAP, CAMTA1, CD99, IFITM3, PPP1CB, TTYH3, BBLN, NDUFA3, FDX1, LSM1, ATP5MF, ANP32A, MAPK10, FLOT1, BRIX1, FAAP20, CCDC59, JTB, MRPS23, ECHS1, EEF2, STOML2, RNPS1, CAMLG, SIVA1, AKAP9, MGST1, ST13, HTATSF1, TMEM126A, LMAN2, ELAVL3, COX20, RBM3, IPO9, TRIM44, DYNC1LI1, CCT2, COXFA4, PEA15, PRXL2A, NUDCD2, ENAH, BUD23, NR2F1, POU3F4, POMP, AKAP12, H2AC6, RND2, RHOBTB3, NDUFB11, TYMS, CCNB2, RNF181, TAF11, CD63, G3BP1, NELFCD, DCTN2, TMEM230, BCAT1, GYPC, PRELID1, SDCBP, TMED2, POLR2J, NOVA1, PPP6R3, ATP5PF, ATP6V1G1, DSTN, TCEA2, RPL4, UQCRC1, PAICS, FAM133B, RPL36, DYNLT1, FTL, WSB1, NAP1L4, EID1, POLR2G, XTBD1, LTAP1, UROS, PIGP, SRI, SDHD, BEX4, NT5C3B, SMIM26, NUDT1, RPL41, UQCRFS1, ECHDC1, MRPL34, COMMD6, EXOSC8, HMGB2, SMARCB1, PTRHD1, YWHAQ, SNRNP70, YWHAH, SPAG16, ARLN, RCN1, CENPH, HES6, TLE5, GGCT, CDH2, SYF2, DBI, SSBP1, TALDO1, TAF9, CSE1L, RABL6, PCSK1N, FEZ1, DYNC1H1, MAP1B, MRTO4, TMEM126B, EBNA1BP2, RPL10A, TMSB10, NEDD8, MT-ND1, CNPY1, SPATS2L, MAP2, MARCKSL1, PHGDH, ATXN10, SNU13, MPHOSPH10, VMA21, FAM89B, HMGN2, MPC1, TXN2, PHPT1, HADHB, CKS1B, NSRP1, NDUFA5, COPRS, ENO1, PARP1, DDB1, EVL, MAP1LC3B, CAPZB, RSF1, TMSB15A, PKM, AASDHPPT, CCDC82, GOLGA4, METTL5, TLE4, KLHL23, KDELR1, ENSA, HLTF, POLR2E, KCNQ2, C1QBP, MEST, ATP5PD, GID8, USP47, MAZ, DNMT1, ATP5PO, RPS6, COA6, MRPS6, HELLS, UPF3A, ITGB1BP1, DOK5, COX4I1, PAFAH1B3, UQCC3, ATRAID, GHITM, ALKBH7, DDT, ANKRD11, TUBA1B, SOX2, TAGLN3, ASPM, CHCHD3, RPL29, ARL2, FUNDC2, HMGA1, HNRNPUL1, PRDX2, COX7B, WDR82, NDUFS6, DAAM1, TBCA, MCFD2, AP1S2, SUPT4H1, STMN1, HSP90AA1, NME1, RPL38, STK25, PHACTR4, LAMTOR1, RRP36, DPYSL3, KIF1A, COTL1, CHMP5, UQCR11, IGF2BP1, MYL12A, RAD21, CHMP3, EIF5A, FAM229B, SINHCAF, RPL7A, TMX2, NFU1, RNF187, TMED9, HDGFL2, PHB2, GAPDH, MOB1A, CGGBP1, MT-ND5, CEP57, DDX46, EIF1B, NSD2, SLC25A5, ERH, PYURF, SLC25A6, PCDH9, HMGN1, ATP5ME, TOP2A, TMPO, MRPL20, HADHA, KHDRBS1, GPM6A, SIPA1L2, ASRGL1, NEFM, RTCB, MT-CYB, STMN2, TXN, NPC2, NDUFB6, PEBP1, H1-2, SREK1IP1, SRSF9, HMGN3, MLF2, NHP2, RSL24D1, COPS9, AP1S1, PSRC1, UXT, PPP1CA, NDUFC2, FADS2, ANAPC11, CD151, TMSB4X, SNRNP40, PDCD6, KIDINS220, GADD45GIP1, CORO1C, GTF2H5, ATP5F1D, BEX1, PNRC2, PSMD8, DCAF13, SSR4, PSMA1, UBE2R2, MT-ATP6, MRPL36, ACTG1, PSAP, CRABP1, NUCKS1, RUVBL1, SQLE, PCNA, NLRP1, STIP1, TNPO1, NDUFB2, PMF1, MSI1, TMEM14C, SURF2, EIF4EBP1, PPDPF, TUBB2B, EIF4A3, RPS19BP1, BAD, ARL6IP4, RSBN1L, SBDS, LAMTOR4, ALDH7A1, DDX21, HNRNPC, YIPF3, UBE2M, MEAF6, PPP2R1A, SNRPA1, SNRNP200, ARHGDIA, BUB3, PARK7, NDUFV3, MRPS7, FLNA, MKI67, MYL6B, PMVK, LIMD2, GTF2I, MDK, TUBA1A, PSMD13, NACA, BEX3, NDUFA10, EIF3G, ORMDL1, HACD3, LSM4, DDX18, TOMM7, RTN4, UBXN4, TFG, C11orf58, UQCR10, TSSC4, IRX2, NUDC, APH1A, COMMD9, BCAS2, PSMA2, CENPV, MAGEF1, EIF1AX, RPS26, LSM8, AP2M1, SRP14, FADS1, GRHPR, SNRPC, PPIA, IFI27L2, ALKBH5, TRIM2, QPRT, TUFM, MZT2A, SFRP1, PRKRA, TKT, MAD2L1, MMADHC, PAK2, MT-ND3, TOMM40, MT-ND4L, EEF1E1, STAU1, RPS15A, PRKDC, CDC26, TTYH1, TCF25, MRPL42, COX6A1, CCDC90B, PTPRZ1, EI24, MRPL18, NREP, CCDC167, SNRNP25, NDUFB4, RPS16, SKP1, RANBP1, EIF5B, TRMT112, HNRNPH3, CCT7, SYT1, TFAM, RPL13A, UQCRQ, SNRPB, IDI1, DEK, HP1BP3, PRDX3, ARMCX3, CCDC12, ATP5PB, RALY, NDUFAF3, BARD1, LAPTM4B, CHLSN, POU3F3, ATP5MK, YAP1, GTF2A2, XRCC6, MT-ND6, KIF5C, PLEKHO1, PRTG, SMIM7, H2AX, NCBP2, NDN, RPL18, VBP1, DYNC1LI2, ARPC1A, CHURC1, TRIR, LYRM2, ADI1, TFAP2B, REEP3, CNN3, BDP1, RTN3, RPL26, RAN, NDUFA1, PRDX1, BZW1, BSG, SORT1, NDUFC1, SKA2, TPI1, MYL12B, ECI2, COA4, PTS, FKBP8, EZR, ZKSCAN1, RPAIN, TUBB, FASN, KLC1, FIGN, FABP7, CRMP1, KNOP1, CKB, SSRP1, RPS29, RUFY3, JPT1, POU3F2, SLIRP, METTL26, MT-CO2, PREX1, HIGD2A, HMGB3, KHSRP, UFC1, UQCRC2, DDX39A, TCF3, MED4, SSR2, PAFAH1B2, GMNN, C12orf75, RAB4A, APOE, MCRIP1, MICOS10, NDUFA11, IGF2BP3, FEN1, TOMM22, CUTA, TMBIM6, KIF21A, BRI3, MRPL3, GTF3A, PGM2L1, VIM, TRIM24, RPL26L1, PLEKHJ1, TIMM10, PTBP1, LSM3, TARS1, LBR, BAZ1A, ARPC4, TMEM50A, ZSWIM7, ITGAE, PLAAT3, CIRBP, COA3, PQBP1, RAB5IF, PEG10, TIMCC, ANAPC16, ZNF462, TMEM11, PCLAF, VDAC1, CBX3, SLC25A11, BANF1, NDUFA2, NDUFB5, LYRM4, MRPL41, SDHC, IPO7, SCP2, COPS3, MRPL47, AFDN, CNTFR, MPHOSPH8, RNASEH2C, MT-CO3, MRPL28, S100B, CARHSP1, WDR83OS, GET3, NME4, MFF, DAD1, TPRKB, ID3, RPL23A, MDH1, EIF4H, CAP1, SUMO1, KPNB1, CLNS1A, ATP6V0E2, PPHLN1, CDKN1C, BRK1, HAX1, BORCS7, FAM32A, PTN, H1-10, ANP32E, MRPL12, EIF2AK1, UCHL1, CISD2, SLC6A8, SPCS3, IDH1, SRP9, EIF4A1, ZNF292, PBX3, ATP6V0E1, COX7A2, RAC3, DTYMK, HSBP1, TIMM8B, COX6B1, SFRP2, CCDC124, PJA2, TUBB4B, MYH10, RRP7A, NDUFAF8, STMP1, SMARCA1, MRPL17, ITGB8, MGST3, GPM6B, DCTN3, MAP4, ODC1, PRRC2B, TRAPPC1, OAZ2, RPL7L1, RPL21, HM13, ACTR2, PTX3, ELAVL2, COMMD2, PSMD3, ARL16, CCND1, UBE2J2, CISD1, NUSAP1, GLOD4, MRPL43, EMC4, MIEN1, ATP5MJ, ARL6IP6, SAT2, SNRPN, EIF2AK2, ERP29, UQCRH, ZBED11, MAGED2, GOLGB1, COPS8, TAF7, H4C3, NASP, COX7A2L, RNF7, TMCO1, SMARCA4, CENPX, ZNHIT1, SOD1, SF3B5, CHD7, TPM4, PPP4C, BIRC5, NOL7, STARD3NL, NIFK, HSPB1, UBE2V2, MARCKS, MT-ND4, CDK4, NICOL1, FSCN1, RCN2, TAF1D, MRPL57, RTF2, ERI3, TMA7, TERF2IP, TMEM14B, KPNA2, TRIM28, SQSTM1, HSD17B4, MYDGF, HINT2, SRSF3, RAB13, BASP1, MTCH1, COX5B, NDUFS5, ISCU, PKN1, ATP5IF1, MAP6, CFL1, USP22, KRT10, PFDN4, RPL6, MIB1, FDPS, MRPL33, FDFT1, ZNF428, MRPL13, ID4, LSM5, IPO5, KIF1B, RNF5, RBM8A, NDUFA13, LSM7, MORN2, NDUFB1, SLC36A4, RAD23A, MAF1, ATP1B3, CCT3, SSB, RPL39, SRSF4, PTTG1, MRPS26, UBE2T, NDUFB3, SVIP, FKBP1A, MRPL21, ID1, SELENOW, TXNDC17, LDHB, GUK1, KDM1A, GTF3C6, AUTS2, C19orf53, HDDC2, XRCC5, SARAF, MLLT11, HNRNPA1, AP2S1, ABCF1, B4GALNT4, PRDX6, CPNE1, YBX1, MT-ND2, CENPF, PTTG1IP, SELENOT, RNMT, NAA10, ANXA5, PITHD1, SH3BGRL3, SVBP, SET, UBE2C, B2M, ARL4A, GAP43, MRPL22, LAMTOR5, MRPS18B, EN2, IGDCC3, DBN1, PSIP1, GSTP1, RARRES2, REPIN1, H2AZ2, SPART, TOMM20, DCAF7, STMN3, GOLGA7, NDUFB8, YWHAB, MEX3A, PRDX5, ACAT2, DNAJC8, TMEM106C, RPS28, MRPS33, UBE2S, ELP5, BOD1, GLRX5, RBX1, LYPLA1, MT-CO1, ADH5, OCIAD1, BNIP3, SLC2A1, EPB41, EIF3B, DENND10, OSBPL8, GDI2, NDUFB10, DARS1, MED28, PIN1, SH3BGRL, RAC1, PPP2R3C, SYT11, TMED4, CNP, PRMT2, RPS4Y1, SAFB, NXN, STARD7, RAD23B, LARS1, NDUFS7, COA8, PDCL3, DUT, FAM50A, RPA3, PPP2CB, TTC3, MZT2B, VEGFB, LAMP1, CCNB1, DYNLRB1, MRPL51, IGF2BP2, PPA1, ATP5F1E, PON2, SCD, DCXR, FUS, CCNI, RBMX, ILF3, CHCHD1, RNH1, SLC3A2, RO60, SELENOF, ABI2, PGK1, IK, RDX, CTBP2, NOP53, SSNA1, MDH2, RHOC, NBDY, TDG, LAGE3, ITM2C, ZMYND8, RPN2, SRM, RPL14, NUCLEOLIN, NES, SPAG7, TCEAL4, MRPL49, COX6C, CCDC34, ARL6IP5, TMEM160, ACP1, AURKAIP1, PGRMC1, METRN, SELENOH, MZT1, PCNP, GLUL, ATF7IP, RPSA, FZD3, DGUOK, CKAP2, MRPL27, DSEL
Column: 41467_2020_18582_MOESM5_ESM.xlsx-Co-culture_14d-gene_1
Caption: Our data demonstrate that **3**  Supplementary Data 3

Genes (1759): IREB2, FLNA, MAP4K5, C19orf12, OFD1, DUSP6, HLTF, ST8SIA4, GPC2, PKN2, NDUFB2, FAR1, NDUFB3, GPRIN1, STK4, FDX1, HSPA13, RPL3, AHCTF1, MLC1, SFXN1, PSME3IP1, PODXL2, BIRC6, FRG1, NUDT4, NEFL, BEX4, IRX5, KIF5C, SAP18, TTC31, RAMP3, AGO3, AQP4, JARID2, ASPM, TP53I3, BCAT1, FSTL5, SMIM8, SRGAP2C, ETFB, ZFHX2, REEP5, ERBIN, RAB33A, SCG3, PNRC1, RTN3, ATCAY, IRS2, PABPN1, SH3BGRL3, SPPL2A, BLCAP, SPARCL1, SLC25A36, RNF216, CDK2AP1, NSRP1, DCXR, CD44, DYNLT1, RASAL2, TMEM70, PDIA3, AP2M1, PMVK, CCDC28B, UBR5, PWWP2A, EVL, MEAF6, CPEB4, TPI1, MACROH2A2, COX11, FADS2, PPP4R3B, CORO2B, PRICKLE1, RHOC, NOL7, UBE3C, TBCC, RNF167, BLOC1S2, SNRPC, CHMP2A, PTPRD, VDAC2, SEC61A1, NME1, MYO1C, RPS23, ACBD6, F10, RPAIN, TMEM121B, SYT4, PCYOX1, FRZB, ENC1, CNIH2, NUDT14, IARS1, KMT2E, SELENOT, GPATCH2L, GET1, B4GALNT4, ZCCHC24, UBXN2A, CELF3, SV2A, ZBTB44, CXXC4, C6orf62, FYN, TMED1, WDR48, TSPAN3, NSD3, CPLX2, TMSB4X, COPA, CAMLG, SNAPIN, LGALS3BP, SMDT1, ODF2L, CALY, DDB1, ENO1, SNRPD1, TM9SF4, CDK13, ZC2HC1A, MT-CYB, ZNF428, PLEKHJ1, DLL3, ORAI2, PPIA, LONP2, UBXN7, PBX1, CEP170, LPGAT1, UBA52, CTSC, NCAM1, PRDX2, TMEM59, PRKAR2B, SORCS1, SYP, ERC1, SCOC, SDF2, TSG101, SDC2, LUZP1, LUC7L3, TAOK1, SPARC, LRP6, MAD2L1, FSIP2, DERL2, TMEM259, RPS28, FAM241B, ZNF148, EPB41, IFITM3, AGRN, TUT4, PHF20, CLNS1A, SELENOK, CHST7, NSD2, CDKN3, KIF21A, ANK2, SLC4A7, TACC1, TMEFF2, S100A13, PNKD, BTG1, RCOR2, FAM13B, PRP4K, ERI3, TRIO, TRRAP, CDH18, ATAD5, GFRA1, RANBP2, CYBRD1, KHDC4, CCT6A, SMARCA4, MTIF2, FRYL, ENAH, PEBP1, TMEM183A, UCHL1, SH3BGRL, PIN1, RPS25, REEP3, SNX3, VAT1, KALRN, CADM2, MDM2, ANXA5, HLA-C, NOVA2, TUBA1B, SERPINE2, CCDC112, GPR173, ALCAM, CKB, NAP1L5, ANKLE2, PAM, TGFB1I1, MYT1, EBF1, MXI1, NCAN, PDGFC, RPL15, ARL4C, BTF3, SYTL2, IGFBP4, RBM12B, DNAJA2, RPS4Y1, KLF13, WASF2, RAPGEF2, ZNF74, IFI16, CSRNP3, TIPRL, RBM4, MEX3A, A2M, TMEM141, PRPF40A, SENP6, ATF6B, AFG3L2, SKP1, CALM2, PTMA, JPT1, ZNF652, PXDNL, PCDHB2, STX5, CBLB, MSN, OSBPL1A, ATP2A2, BEX2, LCOR, SELENOF, ETV1, ACAT2, TCEAL8, ATAT1, TIMP2, C1QL4, ATP1A2, SSR4, CEND1, DAD1, PARK7, N4BP2L2, PRDX5, AGO1, MATCAP1, TPM1, GPC4, SKIL, CD81, DENND2B, ZNF608, PNMA2, STAG1, COPB1, CLCN3, DCC, PLXNA1, JUN, SEZ6, GPATCH2, HERPUD1, RPS18, RTRAF, NLRP1, ZFP36L1, RALGPS2, SNRPN, GOLGB1, RRAGA, RAB2B, PIBF1, SYNCRIP, TAF11, ATP5F1C, FNDC5, KCNN3, LIMCH1, MPRIP, HINT1, TNRC6A, TMEM165, LRRC7, PTPN12, SPG7, ZMYND8, HSPB1, TOR1AIP2, C1QTNF6, PUM2, HLA-A, MEF2C, HM13, TSC2, GNAI1, RNMT, RPS12, DYNC2I1, LIPA, SEPHS1, TMEM256, ACTR1A, PSMB1, PHLDA1, ATP11A, DACT3, SNRPF, TTC28, PPIC, SRGAP1, MLF2, MGST3, ZNF106, CEP135, CPXM1, MAX, FOXO3, NPEPPS, AGAP1, CTBP2, ITFG1, SRSF11, KLHL24, RPL5, GNG2, EIF3E, ZMYM2, NEDD4L, LBR, MARCKS, SERF2, SCG2, ADI1, NRGN, PTCD3, ASCC3, UBE2C, DUSP8, CDC42, BMERB1, HERC4, TUBB2B, SHPRH, SUZ12, FTH1, BUD31, SH3BP4, H4C3, CCNI, XRN2, ARID4B, COPS3, UQCC4, UBXN1, ALYREF, PSME4, PTBP2, MRC2, HS6ST1, HMGN3, KIF5A, SPATS2, HES2, BEX1, AKAP11, MPHOSPH8, NDUFC2, MCRIP1, RENBP, APOE, GFPT1, LUZP2, DENND10, VANGL2, KHDRBS1, CCNG2, CAMK2N1, RLF, YIPF5, MLXIP, CDKN1B, EEF1D, NPAS3, GMPS, AP1S2, ATL1, CLOCK, MICOS13, SRI, SPTAN1, ANXA2, ECI2, RPS15, ARID1A, PSMD7, STMN3, YWHAH, RPS3, UBC, HNRNPH1, PHIP, IGF2R, RPL7A, WDR73, BSDC1, LAMP2, KLF2, COMMD3, RPL22, CHGB, PDIA4, SKIC3, PHB1, PBRM1, PFN1, DSEL, PLAAT3, TRAPPC11, EBF3, LAMTOR4, ZNF292, GLRX, GPSM1, FIS1, NDUFA12, PTTG1, SEC11C, TMEM9B, DLG1, ECE1, GNPTG, NDUFA2, OLFML2A, SYT1, PAXBP1, PRKACA, RPS15A, HSPE1, OST4, RIF1, MRPL36, ROGDI, OCIAD1, JAM3, DYNC2H1, SLC39A10, INO80D, CLU, SESN3, H3-3B, SLC2A3, KDELR1, MRPS18B, UQCR10, RPL23A, CACNG4, ERLEC1, PLPPR2, PTPN2, MMADHC, PRDM2, TRAPPC6B, MT-ND4L, CADM1, TTC9B, LIN7C, JAM2, C12orf57, CHD3, YEATS2, FAM234A, FBXO11, TMEM169, ARPC2, UBQLN1, YBX1, CDH7, PMP22, COL1A1, MAGEF1, ERH, USP15, DAZAP2, HDLBP, DDX46, TAF1D, ARGLU1, ITGB1, RUNX1T1, NEDD8, PAXX, GDF11, NCAPD3, ATP6V0A1, TEAD1, SNU13, CNOT4, MAP6, GPSM2, CENPV, EHD1, KLHL35, AUTS2, FRRS1L, TMEM87A, EPC1, HRAS, WNK1, ZNF33B, AP2S1, ATP1A1, ZNF622, SMIM26, SSR2, BRI3, NOTCH3, SLC16A1, LAMA4, PLS3, DDAH2, MAGOH, MT-CO2, CNPY1, NKAIN3, ZNRF1, ZFHX3, CSPG5, DBF4, GNG11, IDI1, TMEM160, MSH6, MRPL3, RPS16, DGKD, ATF7IP, ITM2C, MT-CO1, MAP4K4, CITED2, ANP32A, RPS5, LAMB2, NOC2L, RAB4A, RTL8C, ZRANB1, WDR47, SLC44A1, HECTD1, CANX, SCPEP1, CELSR2, SARAF, WDR83OS, ATP5F1D, COL3A1, FOXN2, STMN4, LHX1, SEC16A, CYFIP2, FBXO10, PSAP, NUCB1, SSBP3, BCHE, PLPPR3, AIP, SGCA, MAPRE3, IPO9, ATP9A, REV3L, OLFML2B, GRAMD1A, CDK12, RTN4, GAP43, TERF2IP, SMAD5, FAT3, PPFIA2, ACTB, CLASP1, DDT, SAT2, MPV17, RSBN1L, APCDD1, TUBB1, TRAPPC6A, RNF5, ITGAV, NCKAP5, ECH1, ESPN, MSMO1, ANKRD11, ZNF704, MARK3, CCER2, CALM1, PMEL, RALGDS, TTC17, LGALS3, TAGLN, SFXN5, NEMF, RPS14, GPNMB, EXOC4, NRDC, SCAP, DDRGK1, DTX3, TANC2, CHMP5, ACADVL, COX8A, KMT2C, AAK1, CAPNS1, YPEL3, NCBP2, HMGCS1, GDI1, GPRIN3, SRP54, DUSP12, RPL9, CHD1, MAP3K7, DAAM1, DAG1, SPRTN, COX6A1, LZTS1, ZNF462, GAPDH, CSNK1E, CYP1B1, CEP78, RHOBTB3, HSP90AB1, RPL4, TET2, S100A11, C1orf54, TMBIM6, H3-3A, SNRPE, IFI6, LIMA1, FAT1, WASF1, ANKRD26, FAM133B, ZBTB20, MT-ATP6, AK6, UQCRC2, JUND, PCDH10, ARL8A, IGF2BP1, MAGEH1, PGAP1, ASAH1, SEZ6L2, TFPI, HS2ST1, CALM3, NFAT5, MYDGF, TOX3, FKBP2, IGFBP2, ABRACL, MAGI1, ATP6V1F, MOXD1, FLCN, THSD7A, RALYL, TARDBP, TTYH1, COX7A2L, NBDY, TENM3, SSB, RTN4RL2, IRX3, ENTPD2, NSG1, B2M, EDF1, ADAM10, PHPT1, MZT2B, SQLE, MSANTD4, CENPX, THOC7, KLC1, HERC1, PAFAH1B3, UHMK1, RPL7, FN1, DYRK1A, NME4, FNBP1L, SPAG7, ZNF821, ATP6AP2, AP2A2, DDX5, FIGN, EIF1, CDH2, EMP3, EFNA5, NIPSNAP1, SNCAIP, NCOA2, ATM, SBK1, RRM2, EID2, RPL6, ZNF215, WNK3, GADD45B, NRP1, JUNB, RPL10A, CALR, NECTIN3, TCAF1, AASDHPPT, SYT11, PPIB, NRXN2, CAMKK2, SAT1, EPS8L1, ATP2B1, SMCHD1, APLP2, SIRT2, GNAQ, CFL1, RPS27A, NPC2, RBP1, SNRPG, CELF5, SHTN1, GLMN, RNF220, RPS6, CD99, CEBPD, FBN2, INA, ATP5F1E, RNASEH2C, ELAVL2, CADM4, GPBP1, MRPL12, KCNH2, MTDH, INO80, SCN3A, CHPT1, MEIS3, PTPRO, PPP6R2, EMSY, LRRC58, KDM2A, GNAS, CHPF, PAK3, BCLAF1, NXN, CD200, AP1S1, HSPD1, EFNB2, SRRM4, ATAD2, ZNF322, HMGB2, KNOP1, CHD4, IFI27L1, ZNF738, C19orf53, VCAM1, SPAG9, BRK1, GALNT1, APMAP, VCAN, IFIT3, COX6B1, MT-ND4, HLA-B, PHF3, HMGCR, USP22, SBDS, TFAP2B, SUMF2, ASPHD1, USP34, CDK5R1, SCP2, PPIP5K2, SNRNP200, IFI44L, TXNIP, LRIG1, HSPH1, CD63, ATRAID, FTL, TUBB2A, RSU1, PCSK7, LEO1, CACNA2D1, ALG8, SMIM14, TSC22D1, GPATCH8, RTN2, UBE3A, MAPRE2, LEPROT, TYMS, TRAPPC1, SEMA3A, CNTLN, ACSL3, FNIP1, DGCR8, SLC25A3, NCS1, PPP6R3, SCAMP5, SLC38A2, FGF14, UVRAG, EXTL3, NDUFS2, SLC48A1, WAC, UBB, PTBP1, GSTP1, CTSV, EBF2, PPP1R11, KIDINS220, GPX4, PSMB3, RP9, ERCC6L2, ATP6V1G1, PCSK1N, TOMM20, DYRK1B, RPL19, PHKB, TAGLN3, CAPZA2, EN2, HEXA, PCDH8, TRIP12, APC, AKAP13, ATOX1, COL13A1, EIF3M, LARP4, SNRPA1, CSE1L, BAX, CIB2, TOP3A, MRPL41, GTF2A2, ABI2, SLC5A3, SNN, DNPH1, PPM1K, MLLT11, NDUFS8, H2AC6, APLP1, PPME1, CEP350, FZD3, C11orf58, ZNHIT1, SLC25A5, POU3F1, HIF1A, POMP, ATP1A3, PALM, ATP6V0B, C17orf75, ATP5MC2, RPS4X, CALD1, ABCD4, ADAM9, COX6C, GPM6A, SLC22A17, RANBP1, KIF1B, AP3B1, SUN1, NECAP1, LONP1, RPL29, FRMD4A, TRA2B, COX5B, CDH8, PTX3, DNAJC12, DNAJC1, RAB39B, HECTD4, PRMT1, R3HDM2, EWSR1, SLC20A1, LGALS1, LRCH3, SNRPB, RPSA, RPS7, TRIM27, PPP1CB, CLTC, RAB3A, PLAT, RPS24, INTS1, ELAPOR2, ALKBH7, RSF1, DDX10, MAP1B, VPS53, MT-ND6, PCBP4, MORF4L2, JMJD1C, SET, RPL18A, G3BP2, SNRPB2, SRGAP2, SGCB, H1-10, MAPK8IP1, TOP2B, SRSF7, YIPF4, ZMIZ1, MT-ND2, MCM4, CD46, RPS8, TRPC4AP, SVBP, SLC4A1AP, SOD1, EEF1A2, DPYSL4, TENM2, SEM1, KIFAP3, TMEM97, SRSF9, VAPB, DNM3, AGFG1, PTGDS, MIDN, RAB6A, ABL2, SOX11, DUT, IP6K2, ROCK2, SNCG, ARK2C, CSNK2A1, ELAVL4, STT3B, B9D1, ANKS1B, BRD2, ROCK1, RPAP2, NPTX2, RBM6, CELF1, PCDH18, MBD5, MRPS25, GADD45G, IRF2BP2, NTAN1, NT5C3B, MYL6, LOXL2, DIP2A, BRD9, CPE, C11orf87, RAB14, TMBIM4, SCRG1, SYNE2, CDC42BPA, XPO1, HTT, MFGE8, SP9, ARPC5L, METTL26, PRKD3, HSD11B1L, MED13L, NFATC4, BICD1, RPL35, COPS9, SCRT1, PRDX6, LIFR, C14orf132, ATP5MC1, RBM23, ZNF580, HMMR, SESTD1, NDRG4, TSPAN32, KIAA1958, ANXA1, DCTN6, RHOA, TPT1, TUBA1A, BRSK2, HEATR1, ZNF385D, NKAIN1, EIF4A2, FOS, AKAP12, RHEB, TCEAL7, HACD3, RDX, TULP4, ZNF431, BAD, BBLN, ATP5MC3, IFT81, CKS2, MED13, LSAMP, VAMP2, CLSPN, DCTN3, ITSN1, OPTN, AFTPH, CHD6, EP300, C12orf76, INTU, ACVR2B, RPL18, NFIB, GPM6B, CLSTN1, IGF2BP3, PLD3, SRGAP3, POU2F1, PLOD2, CTSB, ZIC1, LCMT1, ZEB2, LRRC75A, TRAPPC2L, MAGED2, COL5A2, GTF3C3, HMGB1, DKK3, NEUROD1, DNAJC10, TMX4, CD164, LUM, RABAC1, ARPC4, XPR1, RBBP4, HAGH, TM7SF2, FAM89B, NDUFB10, OGT, ATP1B2, ZHX1, ESCO1, KIF3A, PKIA, PCBD1, RPL36AL, METTL16, TAOK3, PDCD6, GLI2, NUMA1, LSM1, SYNC, NREP, RNF7, LUC7L, YWHAE, GNAI2, VGLL4, TAPBP, PEX13, DTYMK, EXOC7, MBTPS1, MRPS21, RPS3A, GJC1, DCLK2, ESF1, SREBF1, CYTH2, SEMA6A, ANAPC11, PGBD1, SMG1, SLF1, TSNAX, SRP14, MBNL1, SCAND1, ATP6V0D1, DPPA4, DDX6, SRGAP2B, NIPBL, CDC26, ELOC, MT2A, SCN2A, SCAF4, VCL, MAP3K11, HMGN2, TMED8, AAMDC, CBFA2T2, GRIA2, ZFYVE16, DHX57, PHAX, FAM171B, WSB1, HNRNPA0, CEP295, PNISR, CREBBP, EIF1B, DLG4, MGRN1, RSPRY1, ABCA1, MT-ND3, USP8, ARID2, LCORL, IDNK, MAP2, KDM6B, CACNG8, IGF2BP2, TTC14, DPYSL3, CAP2, CARD16, MACF1, CDKN2D, TRMT112, ROBO1, ST18, NUCLEOLIN, CPLANE1, NUP214, SURF4, RBM5, WASHC4, INTS6, MTREX, GPR162, ELMO2, RNF157, BRD3, MXD4, RPS19, SCRIB, POU4F1, RPS13, GGA1, TLCD3B, WDFY2, ARID5B, GNG3, ZNF207, HSPA5, FLOT1, EXOC6, CRISPLD1, RAF1, USP46, RPL24, NHP2, TUBB, RPL12, MTURN, DCX, PUM3, VEZF1, PLXNA2, IGFBP7, ING4, VEZT, RAB7A, GINM1, TUBGCP2, TTF2, GSTA4, EIF4G3, FNBP1, MAPK8IP2, DNAJB2, UPF2, COPZ1, STMN2, IDH1, BIRC5, CCDC88A, OSTF1, ETFRF1, KLF3, TGS1, SPTBN1, BNIP3L, COL6A2, RGMB, MPHOSPH9, TXNL4A, SEC62, CIAO2B, NFASC, PON2, CAPRIN1, TMA7, GRIA4, ATP6V1H, EID1, COL4A1, L1CAM, EMC3, DDX17, TUBB4B, TTC19, PPP1R9A, PBX3, S100B, JOSD1, RPL37A, GTF3C6, SOX4, SAE1, ELAVL3, PRDX1, ITGB8, GDAP1L1, ZNF638, OSTC, CUL5, SIVA1, PSMB7, RWDD4, PTPRF, VPS37B, LRRN1, TMSB10, LENG8, KDM5B, SEC61B, FRMD6, GSN, PIP5K1A, CDK6, MYL12B, ITM2B, TOM1L2, GABBR1, PGM2L1, CENPE, FEZ1, SEC23A, BAG6, PPDPF, MACO1, DHRS4L2, GLCCI1, FERMT2, HSDL1, PDK2, SNTG1, NVL, NDUFB8, SRRM3, EMC6, DYNC1LI1, NR2F2, RPL30, CCN1, DNAJB6, PCDH17, SHD, NKAIN4, RPL10, CECR2, CACUL1, POLR2B, ERICH1, MTA3, BZW2, CD24, MARCKSL1, TMED10, RAB13, PREX1, MDM4, LDHB, CKS1B, OLA1, RMND1, CAND1, AHR, GLG1, CRABP2, LAMC1, PSMD6, DIPK2A, LSM7, TMEM59L, SUPT5H, SBF2, CIRBP, PCMTD1, CLTA, NAV2, DGCR6L, CMIP, TNIK, DYNLL2, SLF2, NRP2, RPL32, SHROOM3, APC2, JAG1, INSM1, CREB3, DCAKD, CERT1, CRMP1, ZFHX4, GAB2, CST3, BOD1L1, NQO1, FBXO21, GOLGA4, TOMM7, NDUFV2, ARL14EP, LHX5, KTN1, TMEM132A, GABARAPL2, ARF4, RPS9, CHD7, ACTG1, APP, MRFAP1L1, PDLIM2, HES6, SLC12A2, EPN2, NKTR, SUMO2, FAM177A1, FSCN1, UBE2D1, SETD5, GVQW3, NFX1, NOVA1, LRP1, LTN1, NUDT3, LPL, MRPL40, ARMCX3, PUM1, KDM5A, CALCOCO1, GYPC, KLHL23, TMIGD2, ENDOV, RND3, LAPTM4A, KIF1A, ONECUT2, GNG5, MATN2, NENF, ARPC3, PRRC2A, C18orf21, COX5A, NCKAP1, CLIP1, ZDHHC17, WSCD1, SRFBP1, ID3, ARHGAP21, DDX3X, NCK1, FLRT3, TSPAN31, DPYSL2, TRIM33, SLC25A11, ZNF281, PFDN5, CSTB, SETX, AHI1, SPCS2, ARMCX1, NUP160, NUTF2, DHPS, OLFM3, SCARB2, GALNT2, NDFIP1, THY1, ADGRG1, FJX1, HES4, RPL22L1, DACH1, MRPL14, GIGYF2, RPL11, STMN1, CCDC34, RAN, GNAI3, VIM, RETREG2, DEGS1, PGLS, BRCA1, ADGRL3, ATXN7L3B, NBEA, ELOVL4, KDM1A, TMEM131, MDK, LCA5, EMC4, DTD1, PLEKHA5, UTRN, NUP107, PCBP2, C1QBP, VPS51, POU2F2, PSME2, PIANP, MTCL2, ENO2, ADGRL2, ANKRD39, GSK3B, ANGPTL2, EEF1B2, ATXN2, ANKRD12, PXDN, RBM26, MRPL22, DLGAP4, EEF1A1, CXXC5, SNX31, MT-ND5, ACAP3, TIMM13, NDN, TCF25, UBE2T, MAP2K2, DNAJC7, MTF2, RPS19BP1, EHBP1, CXADR, TPGS1, PSMD8, NEFM, ANP32B, EIF3G, ABCB9, PTRHD1, TTC3, SYT5, NRXN1, PCM1, PNMA1, ABAT, TXNDC15, CDKN1C, NR2F1, H2AZ1, NAV1, TM9SF2, SMIM18, BRAF, POLR2L, PDCL3, COL6A1, UQCRH, YWHAG, FMNL2, PSMB5, CHID1, VMP1, RBM4B, BANF1, NACA, ERGIC1, KLF7, GON4L, RPL14, ANK3, EIF5A, AFF4, MT-CO3, COL4A2, RALGAPA1, NDUFB6, BRD10, VPS28, SELENOW, TSPO, BASP1, RBM12, PSMB2, ITPA, ARID4A, POLR3K, TSPYL4, C11orf96, PTMS, IFI27L2, SALL2, PRELID1, PTCH1, TRAPPC4, SDCBP, TIMP1, PEMT, POU3F3, MFHAS1, BEND5, BDP1, PCNX4, RAB2A, MOSPD3, TRMT11, RPLP1, HSBP1, RBM33, ATP1B1, UQCC2, FNBP4, PTN, TTYH3, IRGQ, RPL41, NFE2L1, NHLH1, MORF4L1, ARL6IP5, TSPAN14, SF3B4, XRRA1, POLR2J, CD59, SF3B6, RBFOX2, ZBTB16, DGUOK, ADCY1, BACH1, GUCY1A2, EAPP, RUNDC3A, SOX5, CHCHD1, SLC4A8, RPL35A, PCDH9, POU3F2, MKLN1, SUB1, ELMOD1, NRDE2, UBE2S, KIF20B, LPP, COTL1, RPL28, P3H4, SLC36A4, POGZ, RAB6B, EFHD1, DDHD1, MYCBP2, ZNF32, MAN2C1, PCDH19, MKNK2, TET1, ZNF451, RNF169, RPL8, AKAP9, RYK, GRN, GPC1, ATP6V1G2, RACK1, UBLCP1, DDA1, RCN2, RPA3, FXYD6, MRPL51, GRB2, RPL13, SERINC1, BAZ2B, SCD, ZKSCAN1, MZT2A, QSER1, FKBP9
Column: 41467_2020_18582_MOESM5_ESM.xlsx-Organoid-gene
Caption: Our data demonstrate that **3**  Supplementary Data 3

Paper: PMC7511976 (part 5 of 5)
